Paper: PMC4811786
Source: Rummagene, which extracts columns of genes from supplementary tables. Genes are given as human symbols even where the study used another organism, and not in the table's order.

Column: ajas-29-3-359.nxml--Ingredients
Caption: (TMR2), 67% (TMR3), and 100% (TMR4) fungal treated WS using the ingredients presented in **Table 1**  Chemical composition of the ingredientsDMCPNDFADFADLAshME
Genes (5): CP, DMPK, MMP12, NRG1, SGCA
